Source: Rummagene, which extracts columns of genes from supplementary tables. Genes are given as human symbols even where the study used another organism, and not in the table's order.

Genes (10): ATP5PF F10 F11 F12 F2 F3 F5 F7 F8 F9
Column: pharmaceuticals-18-00356.nxml-Table_2-Formulation

Paper: PMC11946220
